Paper: PMC11209022
Source: Rummagene, which extracts columns of genes from supplementary tables. Genes are given as human symbols even where the study used another organism, and not in the table's order.

Column: main.nxml-Table_1-Cleavage_site_sequence
Genes (8): C7, C9, C4A, C12orf57, C5, PLAC8, C6, SUPT20H
